Gene lists read by software from the paper's tables and supplementary files (Rummagene). Names were converted to human gene symbols, whatever the organism studied; row order is not kept.

Genes (63): ACAD9, ACE, APIP, AQP9, ARIH1, AUH, B2M, CBFA2T3, CCL19, CDH5, CLEC3A, CMPK2, CNIH2, CYP39A1, DDX4, ENAH, EPSTI1, FBP2, GARNL3, GBP7, GHR, GPR37, IFI27L2, IFIH1, IFIT5, IL22RA1, IRF1, IRF7, ITGB2, IVD, LGI2, LYG2, MCMBP, MKRN3, MMP11, MX1, NKX3-2, NTN4, OASL, OSTN, PLAC8, PPARG, PVALB, RAB38, REEP5, RPL35A, RPS12, RPS16, RSAD2, SLC27A6, SLC35F3, SLC5A1, STAT1, SUMO1, TAF4B, TAP1, TNNI1, TRIM55, TRPC3, USP18, WNT4, ZNF827, ZNFX1
Column: pone.0126992.s001.xls-工作表1-Gene_Symbol
Caption: based on the highest standard deviations using the mean values of all time points (**S1 Table**)  Selection of Genes showing over two fold alterations at all four time point.(XLS)  Click here for additional data file

Genes (10): CCL19, CCL20, IL6, MX1, OASL, RSAD2, SOCS1, STAT1, TLR3, TLR4
Column: pone.0126992.pdf-1-Gene_symbol; pone.0126992.pdf-5-Gene_Symbol

Genes (26): C3, CCL19, CCL20, CCL5, CD1B, CX3CL1, CXCL12, FOXG1, GCH1, IL1RAPL2, IL33R, IL6, IRF7, IRF8, LY86, MR1, NBN, NFKB2, OASL, PTX3, SAMHD1, SNCA, TLR3, TLR4, TNFSF10, TNFSF15
Column: pone.0126992.s004.xls-工作表1-Gene_Symbol
Caption: genes associated with the immune response term during the time course of REV infection (**S4 Table**)  Profiling of differentially expressed genes in immune response term.(XLS)  Click here for additional data file

Genes (11): EPSTI1, GBP7, GKN2, IFIH1, IRF1, MOV10, STAT1, TLR3, VCAM1, ZC3HAV1, ZNFX1
Column: pone.0126992.s002.xls-Cluster_3-GeneSymbol
Caption: and a complete list of significantly changed transcripts in each cluster was shown in **S2 Table**  List of transcripts in each cluster by hierarchical clustering and k-means clustering methods.(XLS)  Click here for additional data file

Genes (257): AADACL4, ABCC6, ACTC1, ACTN2, AKAP7, AKT3, ANGPTL1, ANGPTL5, ANKRD1, APCDD1, ARG2, ARIH1, ARPP21, ATP8A1, AUH, B2M, B3GNT5, BDKRB1, BHMT, BIRC5, CACNG1, CALN1, CALR3, CAPN9, CASQ2, CAV1, CAV3, CAVIN4, CDC20, CDCA2, CDH5, CDS1, CENPC, CHRNG, CHST9, CKB, CKS2, CLDN25, CLEC2D, CLEC3A, CLIP1, CLSTN3, CNMD, CNP, CNTF, COBL, COL21A1, COL2A1, CPM, CRABP1, CRIP2, CRISP2, CTHRC1, CTNNBL1, CUBN, CYP24A1, DAPK2, DCX, DES, DHCR7, DHRS7C, DLGAP5, DNAAF4, DPEP1, DTX3L, DUSP26, EDN2, EDN3, EDNRB, EEF1A2, EIF4E3, EMILIN2, ENAH, ENPP3, ERAP1, ERCC6L, ETV7, EXT2, F3, FANCA, FGF16, FILIP1, FLT1, FN1, FOXG1, FRMD3, FSHR, GATM, GCH1, GIP, GJD2, GKN1, GLUL, GMPR, GREM2, GRK5, GRK7, H1-2, H2AC20, H2AJ, H2BC17, HEMGN, HOXA6, HSPB3, HSPB8, ICA1, ICOSLG, ID1, IFI35, IFITM5, IL22RA1, IRF7, IRF8, ISM1, JARID2, KCND2, KIF11, KIF15, KIF20A, KIF4A, KIF5C, KLHL40, KLHL41, LCAT, LCT, LGI2, LIFR, LMO3, LPAR1, LRP11, LY6E, LY75, MAN1A1, MCM6, MELK, MEOX1, MKRN3, MPZL2, MR1, MSLN, MUSK, MYH1, MYH6, MYL1, MYL11, MYMK, MYOD1, MYOM1, MYOZ2, NASP, NCOA7, NDP, NGF, NMB, NMI, NOS2, NR0B1, NTN1, NTN4, NUF2, OLFML3, OSMR, PAK1, PAMR1, PARP12, PARP14, PARP9, PASK, PBK, PDE4D, PFKFB4, PIGM, PLEKHA7, POPDC1, PPP1R14C, PPP2R3B, PROSER1, PRRG4, PTPRT, PTX3, PVALB, RAD52, RAPSN, RASL11A, RBM24, RDH14, REEP5, RIF1, RIPOR2, SARDH, SDC1, SELENOI, SFR1, SH3BGR, SHISA2, SLBP, SLC15A2, SLC16A6, SLC19A2, SLC25A29, SLC25A37, SLC25A47, SMPX, SMYD1, SNX10, SOCS1, SOX18, SP5, SPRY1, SRL, STAT1, STC1, STK32B, STYK1, SYN2, SYNPR, TAP1, TAP2, TAPBP, TC2N, TENT5A, TFPI2, TGFB3, TIMP4, TM4SF18, TMEM121, TMEM182, TMEM215, TMEM26, TMOD1, TMX1, TNFAIP6, TNFSF10, TNNC1, TNNC2, TNNI1, TNNI2, TNNT2, TPM1, TPM2, TRAF5, TRIM55, TRMT9B, TTN, TUBA4A, TUBAL3, UHRF1, USP18, UTS2B, VRK1, WNT11, WNT4, WNT5B, WNT9A, XIRP1, ZFPM1, ZP2
Column: pone.0126992.s002.xls-Cluster_4-GeneSymbol

Genes (25): B3GNT7, CBLN1, CEMIP2, CKM, DKK2, DUSP1, GGT5, HMGA2, HMX1, INHA, LMOD3, MGP, MLIP, MSMB, MYL4, MYOZ1, NRAP, NTN1, OLIG3, PTGES, QPCT, SMCHD1, SOX17, TRAIP, TTN
Column: pone.0126992.s002.xls-Cluster_5-GeneSymbol

Genes (6): ACSBG2, HLCS, LIPG, MYBPC1, MYOM2, VIP
Column: pone.0126992.s002.xls-Cluster_6-GeneSymbol

Genes (211): ABAT, ABHD5, ACAD9, ACE, ACO2, ADAM12, ADAM22, ADCY5, ADCYAP1, AHNAK2, AKR1D1, ALCAM, ALDH1L2, AMIGO2, ANO8, ANOS1, ANTXRL, APIP, APP, AQP9, ARHGAP25, ARHGEF9, ARL10, ASB9, ATRIP, AUH, BMP6, BTD, CALB2, CAMK4, CAMKK1, CAPN3, CBFA2T3, CBFB, CBS, CCNE1, CDH1, CDH4, CFAP210, CHURC1, CNIH2, CNR1, COCH, COL14A1, COL25A1, CPEB1, CPT1A, CPXM2, CSF3R, CXCL12, CYP39A1, CYP3A4, CYYR1, DCAF12, DCLK1, DDX4, DESI1, DNAL1, DOCK10, DOCK11, DPT, DYNC2H1, EEF1A1, EEF2, EIF2D, EIF3E, EIF3F, EPB41, EPHA5, FABP4, FADS1, FBP2, FNDC1, FOXRED1, FUCA2, GALC, GALNT17, GARNL3, GFRA2, GHR, GLO1, GNAZ, GPD1, GPNMB, GPR37, GPT2, GPX4, GRIN2A, GRPEL1, GSTA3, GUCY1A2, HBG2, HDAC2, HDGFL3, HEXA, HGF, HNMT, HNRNPAB, HPS1, HS3ST2, HSP90AA1, HSPG2, IL1R2, ITGB2, ITPR2, IVD, KCNA5, KCTD4, LDLR, LHX8, LRATD1, LSM5, LUZP2, LY86, MCMBP, MEGF10, MMP11, MMP24, MPP2, MSC, MST1, MTHFD1L, MYCN, MYEF2, N4BP2, NADK, NAPEPLD, NEBL, NKX3-2, NRCAM, NRTN, NSA2, OAT, OSBPL11, OSTN, OXCT1, PABPC1, PALMD, PCDH15, PCDH7, PDIA4, PDLIM3, PHF20L1, PHGDH, PHYHIPL, PI15, PLA2G10, PLBD2, PLXNA2, PPARG, PRDM6, PRKACB, PRLR, PROS1, PRR5, PRXL2A, PSME3, PSPH, PTDSS1, PTPRO, PVALB, QTGAL, RAB17, RAB31, RAB38, RAP1B, RASSF1, RASSF2, ROPN1L, RPL35A, RPL7, RPLP0, RPLP2, RPS12, RPS14, RPS16, RPS28, RWDD1, SELENOP, SERPINH1, SFXN1, SIRT6, SLA, SLC16A3, SLC27A6, SLC30A8, SLC35F3, SLC46A3, SLC5A1, SLC8B1, SORL1, SPICE1, SPON2, SSPN, SUMO1, SYNDIG1L, TAF4B, TBC1D9, TENT5C, TFRC, TNFRSF10B, TNFRSF8, TRH, TRPC3, UACA, UBA7, UCK1, URM1, UTP20, VPS33B, ZNF827
Column: pone.0126992.s002.xls-Cluster_7-GeneSymbol

Genes (6): ARHGAP45, EGFL7, GPR34, KCNAB2, LTA4H, P2RY6
Column: pone.0126992.s002.xls-Cluster_8-GeneSymbol

Paper: PMC4431687
